Paper: PMC2644313
Gene lists read by software from the paper's tables and supplementary files (Rummagene). Names were converted to human gene symbols, whatever the organism studied; row order is not kept.

Column: 1755-8794-2-5-S2.xls-Sheet1-Unnamed_1
Caption: Functional analysis of the **2**  Additional file 2Functional classification of genes up-regulated in HCC. 104 genes up-regulated in HCC were grouped into eight functional clusters and one unclassified cluster  Click here for file
Genes (74): ADHFE1, AKR1B10, AKR1C1, AKR1C3, AMBP, ATP5IF1, CALU, CKB, COL4A1, COX8A, CTSF, CYP3A7, DACH1, DTNB, EDF1, EEF1A1, EML4, EPS8, FKBP3, FLNA, FMC1, GABRE, GAREM1, GPC3, GSTO1, H2AZ2, HAPSTR1, HMGN2, HSPD1, ID2, IGFBP1, LMAN1, LYPLA1, MACF1, MASP2, MCM7, MET, MIF, MYH11, NUCKS1, PEG10, PLA2G4B, PRKAB2, PROSER1, PRP4K, RAB1B, REEP5, RPL10A, RPL19, RPL23, RPL30, RPL32, RPL36A, RPL39, RPL8, RPS11, RPS20, RPS27A, RPS5, SH3BGR, SMO, SPINK1, SPP2, SPSB3, SRP9, SUMO1, TM4SF1, TPRA1, TXNL4A, UNC119, YBX1, ZFYVE1, ZMYM4, ZNF83

Column: 1755-8794-2-5-S3.xls-GO_category_level_3-Unnamed_1
Caption: The 120 down-regulated genes were assembled into seven functional Gene Ontology (level **3**)  Additional file 3Functional classification of genes down-regulated in HCC. 120 genes down-regulated in HCC were assembled into seven functional clusters and one unclassified cluster  Click here for file
Genes (89): ABCA4, ACAT1, ACY1, ADH1B, ADH4, AFM, AKR1C1, ALB, ALDH2, ALKBH7, AOPEP, APOA1, APOC1, ARHGEF1, AVPR1A, BHMT, C1QA, C1S, C8B, CAPN2, CD302, CD74, CLU, CNOT2, CYP1A1, CYP4V2, CYP8B1, DCXR, DHRS4, EI24, ENPP5, F8, FABP1, FAM177A1, FCN3, FGA, FGB, FGFR1OP2, FOLR2, GNAI2, HADH, HAMP, HAO2, HBD, HGFAC, HPD, HSD11B1, IGFALS, KLKB1, KPNA2, LBP, LY6E, MAP4K4, MGST1, MST1, MT2A, NARS1, NRXN1, NT5C, OAF, OSGIN2, P4HB, PABPC1, PLGLB1, PPP1R3B, PSMB8, RIPK2, RPS14, RTN1, S100A8, SAA2, SDS, SEC14L2, SERPING1, SH2D3A, SH3BGRL, SLC22A1, SLC25A20, SNRPB, ST3GAL6, TMBIM6, TMEM25, TSKU, TTR, UBB, VAV2, VPS29, VPS4B, ZGPAT

Column: 1755-8794-2-5-S1.xls-sourceBatch972069-Unnamed_2
Caption: expressed, with the significance p < 0.05 and fold change > 3 (Additional file **1**)  Additional file 1List of genes differentially expressed in HCC vs normal liver. 224 genes were identified to be differentially expressed in HCC vs normal liver, with the significance p < 0.05 and fold change > 3  Click here for file
Genes (171): ABCA4, ACAT1, ACY1, ADH1B, ADH4, ADHFE1, AFM, AKR1B10, AKR1C1, AKR1C3, ALB, ALDH2, ALKBH7, AMBP, AOPEP, APOA1, APOC1, ARHGEF1, ATP5IF1, AVPR1A, BHMT, C1QA, C1S, C8B, CALU, CAPN2, CD302, CD74, CKB, CLU, CNOT2, COL4A1, COX8A, CTSF, CYP1A1, CYP3A7, CYP4V2, CYP8B1, DACH1, DCXR, DHRS4, DTNB, EDF1, EEF1A1, EI24, EML4, ENPP5, EPS8, F8, FABP1, FAM177A1, FCN3, FGA, FGB, FGFR1OP2, FKBP3, FLNA, FMC1, FOLR2, GABRE, GAREM1, GNAI2, GPC3, GRIN2C, GSTO1, H2AZ2, HADH, HAMP, HAO2, HAPSTR1, HBD, HGFAC, HLA-A, HMGN2, HPD, HSD11B1, HSPD1, ID2, IGFALS, IGFBP1, IGFBP3, KLKB1, KPNA2, LBP, LMAN1, LY6E, LYPLA1, MACF1, MAP4K4, MASP2, MCM7, MET, MGST1, MIF, MST1, MT2A, MYH11, NARS1, NRXN1, NT5C, NUCKS1, OAF, OSGIN2, P4HB, PABPC1, PEG10, PGBD1, PLA2G4B, PLCB2, PLGLB1, POLD4, PPP1R3B, PRKAB2, PROSER1, PRP4K, PSMB8, RAB1B, RDH16, REEP5, RIPK2, RPL10A, RPL19, RPL23, RPL28, RPL30, RPL32, RPL36A, RPL39, RPL8, RPS11, RPS14, RPS20, RPS27A, RPS5, RTN1, S100A8, SAA2, SDS, SEC14L2, SERPING1, SH2D3A, SH3BGR, SH3BGRL, SLC22A1, SLC25A20, SMO, SNRPB, SPINK1, SPP2, SPSB3, SRP9, ST3GAL6, SUMO1, TM4SF1, TMBIM6, TMEM25, TNPO2, TPRA1, TSKU, TTR, TXNL4A, UBB, UNC119, VAV2, VPS29, VPS4B, YBX1, ZFYVE1, ZGPAT, ZMYM4, ZNF83

Column: 1755-8794-2-5.nxml--Unigene
Caption: up-regulated in HCC data. SAGE tag abundance of these genes was listed in Table **6**  SAGE tag abundance of selected genesUnigeneCCL20S100PXAGE-1COL4A1ZFYVE1ZNF83TNPO2TM4SF1PEG10SGCE; DDX43
Genes (10): CCL20, COL4A1, GAPDH, PEG10, S100P, SGCE, TM4SF1, TNPO2, ZFYVE1, ZNF83

Column: 1755-8794-2-5.nxml--Symbol
Caption: up-regulated in HCC data. SAGE tag abundance of these genes was listed in Table **6**  SAGE tag abundance of selected genesUnigeneCCL20S100PXAGE-1COL4A1ZFYVE1ZNF83TNPO2TM4SF1PEG10SGCE; DDX43
Genes (19): ABCA4, AFM, ALB, FCN3, FGFR1OP2, HAMP, HAO2, HLA-A, HPD, IGFALS, LY6E, MT2A, PLCB2, RDH16, RTN1, SAA2, SLC22A1, TMBIM6, ZGPAT

Column: 1755-8794-2-5.nxml--Unnamed_1
Caption: up-regulated in HCC data. SAGE tag abundance of these genes was listed in Table **6**  SAGE tag abundance of selected genesUnigeneCCL20S100PXAGE-1COL4A1ZFYVE1ZNF83TNPO2TM4SF1PEG10SGCE; DDX43
Genes (8): CCL20, COL4A1, PEG10, S100P, TM4SF1, TNPO2, ZFYVE1, ZNF83
